Paper: PMC12065799
Source: Rummagene, which extracts columns of genes from supplementary tables. Genes are given as human symbols even where the study used another organism, and not in the table's order.

Column: 41598_2025_393_MOESM1_ESM.docx-0-Gene
Genes (11): HLA-DQA1, HLA-A, TAP1, HLA-C, CIITA, B2M, TAPBP, HLA-DRB1, HLA-B, CD74, TAP2
